Paper: PMC6091796
Gene lists read by software from the paper's tables and supplementary files (Rummagene). Names were converted to human gene symbols, whatever the organism studied; row order is not kept.

Column: JAD-12-180.nxml--
Caption: CL, another four had moderate CL, and the rest of them suffered severe CL (**Table 2**)  Demographic and clinical characteristics of the intervieweesT1T2T3T4T5T6K1K2K3K4K5K6
Genes (7): KRT4, KRT1, CD4, KRT5, SLC25A5, CD1A, KRT3
